Paper: PMC3047452
Gene lists read by software from the paper's tables and supplementary files (Rummagene). Names were converted to human gene symbols, whatever the organism studied; row order is not kept.

Column: v1.xml-Table_1-Unnamed_9
Genes (6): PMS2 MSH2 APC MLH1 MSH6 MUTYH
